Paper: PMC5526128
Source: Rummagene, which extracts columns of genes from supplementary tables. Genes are given as human symbols even where the study used another organism, and not in the table's order.

Column: etm-14-02-1389.nxml--Unnamed_0
Caption: of co-stimulatory molecules for both DCs all exceeded 90%, with the exception of CD83 (**Table I**)  Phenotypic characteristics of mature DCsMarkersCD40CD80CD83CD86PD-L1HLA-DR
Genes (5): CD83, CD86, CD274, CD80, CD40
